Source: Rummagene, which extracts columns of genes from supplementary tables. Genes are given as human symbols even where the study used another organism, and not in the table's order.

Genes (20): IP6K1, HES1, SGK1, TP53BP2, PIP5K1A, TNFAIP3, CTNNB1, KRT17, ADAM15, MKNK2, GAB2, PKD1, TIMM8B, DUSP8, NUMA1, ATXN1, IGFBP1, CXCL8, FOSB, IRAK4
Column: v1.xml-Table_1-Unnamed_1

Paper: PMC5468504
